Paper: PMC6257957 (part 2 of 2)
Gene lists read by software from the paper's tables and supplementary files (Rummagene). Names were converted to human gene symbols, whatever the organism studied; row order is not kept.

Column: 12915_2018_608_MOESM2_ESM.xlsx-ST1-ens_gene_id
Genes (1680): AARS1, AASDHPPT, ABCA1, ABCA13, ABCB8, ABCC4, ABCC5, ABCD1, ABHD16A, ABHD17A, ABI2, ABL2, ABLIM1, ABRAXAS1, ACAD10, ACKR2, ACOT11, ACSL1, ACSL3, ACTMAP, ACVR2B, ADAM17, ADAMTS14, ADAP1, ADAP2, ADGRE2, ADGRE3, ADGRE5, ADGRG5, ADM, ADM5, ADNP2, ADO, ADORA3, ADRB1, ADRM1, AEN, AFF4, AFTPH, AGAP3, AGPAT1, AGTRAP, AHNAK, AHRR, AK5, AK9, AKAP13, AKAP8, AKAP8L, AKIRIN1, ALAS1, ALG6, ALPK1, ALS2CL, AMD1, AMMECR1L, AMPD3, ANGEL1, ANKDD1A, ANKLE2, ANKMY2, ANKRD12, ANKRD13A, ANKRD22, ANKRD28, ANKRD33B, ANKZF1, ANTXR2, ANXA1, AOC1, AP5B1, APBB1IP, APBB3, APOBEC3G, APOL1, APOL2, APOL6, APOLD1, ARF4, ARFGEF2, ARFRP1, ARHGAP12, ARHGAP23, ARHGAP26, ARHGAP30, ARHGEF11, ARHGEF2, ARHGEF39, ARID2, ARID4A, ARK2N, ARL11, ARL4A, ARL5B, ARL8A, ARMC5, ARPC2, ARPC5L, ARRDC2, ARRDC3, ARRDC4, ASB13, ASB2, ASB6, ASH1L, ASPH, ASRGL1, ATF4, ATF7IP, ATG2B, ATG4D, ATG9A, ATL1, ATL3, ATM, ATOH8, ATOSB, ATP13A3, ATP1B1, ATP1B3, ATP2B1, ATP5ME, ATP6V0B, ATP6V0C, ATP6V1B2, ATP8B2, ATP8B3, ATPSCKMT, ATXN1L, AXIN1, B3GALT4, B3GNT5, B3GNT8, B4GALNT3, B4GALT3, B4GALT5, BACH1, BAG5, BAIAP2, BASP1, BATF2, BAZ1A, BBS10, BCDIN3D, BCL11A, BCL2A1, BCL2L11, BCL2L13, BCL3, BCL7B, BCLAF1, BCO2, BCOR, BICRAL, BID, BIN3, BMF, BORA, BRD2, BRD8, BRD9, BRI3BP, BRMS1L, BRPF1, BST2, BTBD19, BTBD3, BTG1, BTG2, BTG3, BTN2A1, BTN3A1, BTN3A2, BTN3A3, BUB3, BYSL, BZW1, C10orf105, C16orf54, C18orf54, C19orf44, C1orf216, C2CD2L, C3orf62, C4orf46, C5, C5orf34, C5orf63, CABLES1, CACNA2D3, CAPN3, CARD8, CARF, CARS1, CBR4, CBX4, CBX5, CBX8, CC2D1B, CCDC117, CCDC121, CCDC136, CCDC14, CCDC169, CCDC30, CCDC61, CCDC69, CCDC7, CCDC82, CCDC9, CCDC91, CCL2, CCL3, CCL4, CCL4L2, CCL5, CCM2, CCNE2, CCNF, CCNH, CCNJ, CCNL1, CCNL2, CCNYL1, CCR3, CCR5, CD180, CD1D, CD226, CD2BP2, CD300A, CD300C, CD300LB, CD300LF, CD33, CD44, CD58, CD69, CD83, CDC14A, CDC20, CDC25B, CDC42EP3, CDCA8, CDH23, CDK1, CDK9, CDKL1, CDKN2D, CEACAM1, CEACAM4, CEBPA, CEBPE, CEL, CELF1, CENPA, CENPN, CEP164, CEP250, CEP295NL, CEP41, CEP44, CEP72, CEPT1, CERS5, CFAP45, CFAP58, CFL2, CFLAR, CHD2, CHEK2, CHIC2, CHST15, CHTF8, CHUK, CIC, CIT, CKS2, CLCN3, CLEC7A, CLHC1, CLIC1, CLIP2, CLK1, CLK3, CLN8, CLTCL1, CMC1, CMC2, CNBP, CNKSR3, CNOT12, CNOT9, CNST, COA1, COG4, COL11A2, COL9A3, COQ10B, COQ5, COQ7, COQ8B, CORO1C, COX15, CPEB4, CPOX, CPS1, CPSF2, CPT2, CR1, CRAMP1, CREBRF, CRIM1, CRY1, CRYBG1, CRYBG3, CSF1R, CSF2RB, CSGALNACT1, CSNK2B, CSPP1, CSRNP1, CSRNP2, CTDSP1, CTNNAL1, CTNND1, CTPS1, CTSK, CWC25, CXCL8, CXCR2, CXCR5, CXorf65, CYFIP2, CYLD, CYP4F3, CYRIA, CYSLTR2, CYTH1, CYTH2, CYTH3, DAAM2, DACH1, DAGLB, DAPK2, DAPP1, DARS2, DBR1, DBT, DCAF10, DCAF7, DCAKD, DCTN4, DCUN1D2, DCUN1D3, DCUN1D4, DDAH2, DDHD2, DDI2, DDIT3, DDIT4, DDX19B, DDX21, DDX24, DDX39B, DDX3X, DDX60, DDX60L, DEF8, DEFA1, DENND1B, DENND2D, DENND3, DENND4A, DENND5A, DET1, DGCR2, DGKH, DGLUCY, DHRS7B, DHRS9, DHTKD1, DHX58, DIS3, DIS3L, DISP2, DIXDC1, DLX2, DNAH17, DNAH7, DNAJC2, DNAJC3, DNAJC7, DNASE1, DNMT3A, DOC2A, DOCK10, DOCK11, DOCK8, DOK2, DOP1B, DOT1L, DPH1, DSE, DTX3L, DUS2, DUS3L, DUSP10, DUSP14, DUSP16, DUSP19, DUSP2, DUSP23, DUSP3, DUSP5, DUSP6, DYNC1LI1, DYNC1LI2, DYRK2, DZIP1L, DZIP3, E2F1, E2F6, EBF3, EDEM1, EFCAB13, EGLN2, EGR1, EGR2, EGR3, EHBP1L1, EHD4, EIF1, EIF2B5, EIF3A, EIF4A1, EIF4E3, EIF5, ELK3, ELK4, EME2, EMP3, ENAH, EPB41L3, EPOR, ERCC4, ERF, ERI2, ERLIN1, ERLIN2, ERMARD, ERO1B, ERP27, ERVK3-1, ESYT1, ESYT2, ETF1, ETNK1, ETS2, EVL, EXOC3, EXTL1, F3, FADS2, FAM107B, FAM110B, FAM111A, FAM135A, FAM220A, FAM229A, FAM43A, FAM53C, FAM89B, FAM91A1, FASTKD5, FBRS, FBXL3, FBXO34, FBXW7, FCAMR, FCAR, FCGR1A, FCMR, FCRL1, FCRL2, FES, FGD3, FGR, FHL3, FHOD1, FILIP1L, FKBP11, FKTN, FLNB, FMNL3, FNBP4, FOS, FOSB, FOSL1, FOSL2, FOXP4, FPGS, FPGT, FPR2, FRA10AC1, FRAT2, FRY, FSCN1, FTH1, FUCA1, FUOM, FUT4, FYB1, G2E3, GABARAPL1, GABPB2, GABRR2, GADD45B, GADD45GIP1, GALK2, GALNS, GARS1, GAS7, GBGT1, GBP2, GBP3, GDPGP1, GEMIN6, GET1, GFI1, GFPT1, GGA1, GGNBP2, GHRL, GIMAP2, GIMAP6, GIMAP8, GIN1, GIPR, GK, GLA, GLCCI1, GLIPR2, GLYCTK, GMPPA, GNA13, GNG2, GNL1, GNL3, GNRH1, GNS, GOLGB1, GOPC, GPATCH11, GPATCH2, GPATCH2L, GPR132, GPR135, GPR141, GPR183, GPR34, GPR35, GPR75, GPR82, GPR85, GPSM2, GRK6, GRPEL1, GTF2A1, GTF2B, GTF2E1, GTF2IRD1, GTPBP10, GTPBP4, GTSE1, GUK1, GZF1, H2BC12, H2BC17, H2BC3, H3C12, H4C12, H4C13, H4C2, H4C4, HACD4, HAT1, HBEGF, HBP1, HEATR5A, HEATR5B, HECA, HEMK1, HEXIM2, HHEX, HIF1A, HIPK1, HIPK3, HIVEP1, HJURP, HK3, HMGCL, HMGCR, HMGXB4, HMMR, HNRNPAB, HNRNPDL, HNRNPH1, HNRNPLL, HOMER2, HOXA5, HP1BP3, HPS3, HRH1, HRH2, HS3ST3B1, HSD17B7, HSH2D, HSPA9, HSPH1, HYCC2, ICAM1, ICE2, ICOSLG, ID2, IER2, IER3, IER5, IFI30, IFIT2, IFIT3, IFNAR2, IFNGR2, IFRD1, IFT57, IGF2BP1, IGF2BP3, IGHMBP2, IL16, IL1B, IL1RAP, IL31RA, IL6R, IL6ST, IL7R, INAVA, INCENP, INF2, ING2, INKA2, INO80, INPP5B, INPP5F, INTS2, INTS3, IPMK, IQSEC3, IRAK1, IRF1, IRF2BPL, IRS2, ITGA5, ITGAL, ITGAM, ITPKB, IVD, IVNS1ABP, JAG1, JMJD1C, JMJD6, JPT1, JUN, JUNB, JUND, KANK1, KAT14, KAT2A, KBTBD2, KBTBD3, KCMF1, KCNE3, KCNJ15, KCNK17, KCTD1, KCTD12, KCTD13, KCTD18, KCTD7, KCTD9, KDM2A, KDM3A, KDM5B, KDM6A, KDM6B, KIAA0319L, KIAA1755, KICS2, KIF18B, KIF20A, KIF9, KIFC3, KIT, KLC1, KLF10, KLF16, KLF2, KLF4, KLF6, KLF9, KLHL22, KLHL36, KLHL42, KLHL5, KLHL6, KLLN, KMO, KMT2B, KNSTRN, KPNA2, KRABD4, KRABD5, KRCC1, KRI1, KSR1, L3HYPDH, LACTB, LAIR1, LANCL2, LATS2, LBR, LCP2, LENG8, LGALS12, LGALS9B, LGALS9C, LIAS, LILRA1, LILRA5, LILRB1, LILRB2, LIMA1, LMLN, LMNA, LMNB1, LMTK2, LOC102723996, LOC102724594, LONRF1, LONRF3, LOXL3, LPAR5, LPIN1, LPIN2, LRG1, LRIF1, LRMDA, LRP12, LRP8, LRRC42, LRRC8B, LRRFIP1, LRRFIP2, LTB4R, LTBP3, LTBR, LTV1, LY6G5B, LYN, LYPLAL1, LYRM1, LYRM7, LYST, MAD2L1BP, MADD, MAFF, MAFG, MAFK, MAK, MAN2A2, MAP3K11, MAP3K14, MAP3K2, MAP3K3, MAP3K6, MAP3K8, MAP4K5, MAP7D1, MAPK6, MAPK7, MAPK8, MARCHF1, MARCHF8, MAT2B, MATK, MAVS, MBD4, MBP, MBTPS2, MCL1, MCTP1, MCUR1, MDC1, ME1, MED18, MEF2D, MEGF9, MEIS2, MERTK, METAP2, METRNL, METTL1, METTL13, METTL23, METTL25B, MFSD2A, MGME1, MICAL2, MIDEAS, MIDN, MIER1, MINDY1, MINPP1, MKI67, MKS1, MLYCD, MMACHC, MNT, MOB3C, MOK, MPPED1, MR1, MRPL23, MSANTD4, MSH6, MSMO1, MSRB1, MTA3, MTCL2, MTF1, MTHFD2, MTHFS, MTMR14, MTMR4, MTRES1, MTRFR, MTURN, MTX1, MUS81, MVK, MX2, MXD1, MXD4, MYADM, MYB, MYEOV, MYG1, MYLIP, N4BP2, NAA10, NAB1, NAB2, NADK, NAGK, NAIF1, NAMPT, NAPEPLD, NAPG, NAT10, NBR1, NCAPD2, NCBP2AS2, NCF1, NCKAP5L, NCOA7, NCR3LG1, NDEL1, NDRG1, NDRG3, NDUFV3, NECAP1, NEDD9, NEIL3, NEK6, NEK9, NFAM1, NFATC1, NFATC2, NFATC2IP, NFATC3, NFE2, NFE2L2, NFKB1, NFKB2, NFKBIA, NFKBID, NFKBIE, NGDN, NGFR, NHEJ1, NHERF1, NIP7, NIPA2, NIPSNAP1, NIT1, NKTR, NLRC4, NLRC5, NLRP1, NLRX1, NME2, NME6, NME8, NMNAT1, NOP14, NOP16, NOP2, NOP9, NOTCH2, NOTCH2NLA, NPIPB12, NPM1, NPRL3, NR1D2, NR2F2, NR3C1, NR4A2, NR6A1, NRBP1, NREP, NRN1, NRXN2, NSD1, NSMCE1, NSMF, NSUN4, NT5C, NUBP1, NUDCD3, NUDT18, NUDT6, NUFIP2, NUP153, NUP210, NUP58, NXT1, OAS1, OAS3, OGFR, OMA1, OPRL1, OR52K1, OSGIN1, OSR2, OTULINL, OVGP1, OXSM, OXTR, P2RY11, P2RY13, P2RY2, P2RY8, PAAF1, PABIR3, PADI4, PAFAH1B2, PAFAH2, PAK1, PAK1IP1, PAN2, PAN3, PANK1, PANK2, PANK4, PAQR3, PAQR8, PARP10, PARP9, PATL1, PAXBP1, PBDC1, PCED1A, PCM1, PCNX1, PCYOX1, PCYOX1L, PDE4B, PDE4D, PDE4DIP, PDE7A, PDK1, PDLIM7, PDP1, PDZD8, PEAK3, PELI1, PELI2, PELI3, PER1, PER2, PER3, PEX1, PGAP2, PGBD2, PGM2L1, PHACTR1, PHETA1, PHF1, PHF13, PHF23, PHLDA1, PHLPP1, PHTF1, PI4K2B, PIF1, PIGM, PIGV, PIK3CG, PIK3R3, PILRB, PIM2, PIM3, PIP5K1A, PITPNB, PLA2G6, PLAGL1, PLAGL2, PLAUR, PLB1, PLCH1, PLD1, PLEKHA7, PLEKHG3, PLEKHH3, PLK3, PLK4, PLTP, PLXNA3, PMAIP1, PMF1, PMM2, PMS1, PNPLA3, PNPLA6, PNRC1, PODXL2, POLD3, POLI, POLR1A, POLR3B, POMZP3, POU2F1, PPAN, PPARD, PPFIA4, PPIL4, PPM1H, PPP1R10, PPP1R12B, PPP1R15A, PPP1R15B, PPP1R21, PPP1R3B, PPP1R3E, PPP2CA, PPP2R2A, PPP3CC, PPP3R1, PPP4R1, PPP6R3, PPRC1, PPTC7, PRAM1, PRDM1, PRDM10, PREP, PRIMPOL, PRKAB1, PRMT1, PRNP, PRPS1, PRPS2, PRR5L, PRXL2C, PSAP, PSEN1, PSMD11, PSME4, PSRC1, PTAFR, PTCD2, PTCH1, PTEN, PTGER2, PTGER4, PTH2R, PTK2B, PTPN11, PTPN22, PTPN6, PTPRE, PTPRJ, PTS, PUM3, PURA, PURB, PUS10, PVR, PWP1, PWWP3A, PXMP4, PXN, PYGO2, QRICH2, R3HDM2, RAB11FIP1, RAB2A, RAB2B, RAB37, RAB3C, RAB3D, RAB5A, RAB5IF, RAB7B, RAB8B, RAC2, RAD52, RAI1, RALA, RALY, RANBP1, RANGAP1, RAP1B, RAP2A, RAP2C, RARA, RARB, RARG, RASA3, RASAL1, RASGRP4, RASSF2, RASSF5, RB1CC1, RBBP6, RBM12B, RBM3, RBM4, RBM44, RBM47, RBPJ, RBSN, RC3H1, RCBTB2, RCOR3, RCSD1, RECQL5, RELB, RELL1, REPIN1, REST, RETSAT, REV3L, REXO5, RFX2, RFXAP, RGL4, RGS2, RGS8, RHBDF2, RHEB, RHOQ, RHOU, RICTOR, RIF1, RILPL2, RINL, RINT1, RIOK1, RIPK1, RIT1, RMC1, RMI1, RMP64, RNF121, RNF122, RNF125, RNF126, RNF135, RNF144A, RNF146, RNF168, RNF170, RNF19A, RNF19B, RNF20, RNF25, RNF26, RNF4, RPAP2, RPF1, RPGR, RPL36A, RPL36AL, RPL39, RPS2, RPS29, RPS6KA5, RREB1, RRM2, RRM2B, RRP15, RSRC2, RTN4, RTN4IP1, RUMY1, RUMY2, RUMY3, RUMY4, RUNX1, RWDD2B, S100PBP, SACK1D, SACK1G, SAMD10, SAMD8, SAMD9L, SAMHD1, SAT1, SBNO1, SCD, SCRN1, SDCBP, SDE2, SDF2, SDHAF3, SDSL, SEH1L, SELP, SEMA4B, SEMA4C, SEMA6B, SEMA7A, SENP5, SERPINE1, SERTAD1, SERTAD2, SERTAD3, SETD1A, SETD1B, SETD5, SF1, SFPQ, SFXN3, SH2B3, SH2D3C, SH3BP1, SH3BP5L, SH3GL1, SH3RF3, SH3TC1, SHOC2, SHOX2, SIAH2, SIAH3, SIGLEC1, SIGLEC11, SIGLEC12, SIGLEC14, SIGLEC16, SIGLEC7, SIGLEC9, SIK3, SIN3A, SIN3B, SINHCAF, SIRPB1, SIRPB2, SIRPD, SIRT1, SIRT5, SIRT7, SKAP2, SKIL, SKP2, SLA, SLBP, SLC12A7, SLC15A2, SLC16A13, SLC16A3, SLC16A7, SLC18A1, SLC20A1, SLC22A4, SLC24A1, SLC25A25, SLC25A28, SLC25A32, SLC25A33, SLC25A45, SLC29A1, SLC29A3, SLC31A1, SLC31A2, SLC35B3, SLC35E2B, SLC36A1, SLC36A4, SLC38A1, SLC38A2, SLC39A8, SLC3A2, SLC43A2, SLC44A3, SLC6A6, SLC7A6OS, SLC8A1, SLFN11, SLFN5, SLU7, SLX4IP, SMAD3, SMAP2, SMARCA2, SMARCAL1, SMARCD1, SMIM3, SMIM35, SMOX, SMPD2, SMUG1, SMURF1, SNAPC2, SNX18, SNX2, SNX9, SOBP, SOCS1, SOCS3, SOCS5, SOWAHD, SOX4, SPACA6, SPAG9, SPATA9, SPECC1, SPEF2, SPG11, SPN, SPTBN1, SQLE, SQSTM1, SREK1, SRF, SRSF2, SRSF4, SRSF5, SS18L1, ST3GAL1, ST6GAL1, STAC3, STAG2, STAT2, STAT5B, STING1, STK17A, STK38, STK40, STMP1, STRIP1, STX11, STX16, STX5, SUCNR1, SULF2, SUOX, SUPT20H, SYNCRIP, SYNPO2, SYS1, SYT2, TADA3, TAF5L, TAGAP, TAGLN2, TANK, TAPBPL, TARS1, TARS2, TARS3, TAS2R4, TASOR2, TBC1D23, TBC1D3, TBC1D30, TBC1D3B, TBC1D3E, TBC1D3G, TBC1D3I, TBC1D3K, TBC1D3L, TBC1D4, TBC1D5, TBCK, TBK1, TBL2, TCAIM, TCEANC2, TCF7, TCP11L2, TDG, TEAD3, TECPR2, TECR, TEDC1, TENT4A, TENT5A, TESK1, TESPA1, TFCP2, TFRC, TG, TGFBR3, TGIF1, TGIF2, TGM2, TGM5, THAP2, THBS1, THEMIS2, THRA, TIA1, TICAM1, TIPARP, TIPE1, TJP2, TK2, TLE3, TLR2, TMA7, TMEM106B, TMEM123, TMEM156, TMEM160, TMEM165, TMEM175, TMEM18, TMEM229B, TMEM260, TMEM273, TMEM43, TMEM67, TMEM79, TMEM87A, TMEM97, TMOD2, TMPRSS4, TMT1A, TNF, TNFAIP2, TNFAIP3, TNFRSF10A, TNFRSF10B, TNFRSF10C, TNFRSF10D, TNFRSF12A, TNFRSF13C, TNFRSF8, TNFRSF9, TNFSF9, TOB1, TOB2, TOGARAM2, TOM1, TOMM20, TOMM5, TOP1, TOPORS, TOR1B, TOR4A, TP53INP2, TP53RK, TPCN1, TPCN2, TPGS1, TPM3, TPM4, TPP1, TRAF3, TRAF3IP3, TRAF4, TREM1, TRIB1, TRIB3, TRIM11, TRIM14, TRIM24, TRIM25, TRIM59, TRIM66, TRIM69, TRIM8, TRMT10B, TRMT11, TRMT13, TRMT1L, TRMT6, TRPM2, TSC22D2, TSC22D3, TSEN2, TSPAN14, TTC13, TTC14, TTC23, TTC39C, TTLL4, TUBA1C, TUBA4A, TUBE1, TUBGCP4, TUFT1, TULP4, TUT1, TXNRD1, TYMP, TYSND1, TYW1B, UBA2, UBA5, UBALD1, UBC, UBE2C, UBE2J1, UBE2V1, UBE2Z, UBE3B, UBR5, UFD1, UNC13D, UNC5C, UPP1, UQCRFS1, URGCP, USF3, USP1, USP15, USP16, USP36, USP4, USP40, UTP4, VAMP1, VCL, VEGFA, VIPAS39, VLDLR, VMP1, VPS26C, VPS35L, VPS37A, VSIR, WAC, WASHC2C, WDFY4, WDR1, WDR26, WDR43, WDR45B, WDR89, WDR90, WDR91, WHR1, WIPF1, WIZ, WRN, XBP1, XNDC1N, XPO1, YBX3, YPEL2, YPEL5, YRDC, YY1, YY2, ZBED11, ZBED6, ZBED8L, ZBTB10, ZBTB11, ZBTB2, ZBTB21, ZBTB35, ZBTB37, ZBTB39, ZBTB43, ZBTB46, ZBTB7A, ZBTB7C, ZC3H12A, ZC3H12D, ZC3H4, ZC3H6, ZC3HAV1, ZEB2, ZFAND5, ZFHX2, ZFP36, ZFP62, ZFP90, ZFYVE21, ZKSCAN1, ZKSCAN3, ZMYM1, ZMYND12, ZMYND8, ZNF12, ZNF138, ZNF143, ZNF175, ZNF226, ZNF248, ZNF267, ZNF275, ZNF276, ZNF292, ZNF296, ZNF302, ZNF311, ZNF319, ZNF324, ZNF333, ZNF335, ZNF33A, ZNF343, ZNF397, ZNF398, ZNF429, ZNF431, ZNF487, ZNF503, ZNF514, ZNF543, ZNF546, ZNF558, ZNF577, ZNF585A, ZNF585B, ZNF594, ZNF597, ZNF598, ZNF605, ZNF606, ZNF619, ZNF623, ZNF639, ZNF641, ZNF646, ZNF671, ZNF672, ZNF674, ZNF687, ZNF692, ZNF70, ZNF710, ZNF74, ZNF76, ZNF774, ZNF780A, ZNF780B, ZNF789, ZNF790, ZNF800, ZNF850, ZNF862, ZNFX1, ZPR1, ZRANB1, ZSCAN23, ZSCAN30
